Paper: PMC5997830
Source: Rummagene, which extracts columns of genes from supplementary tables. Genes are given as human symbols even where the study used another organism, and not in the table's order.

Column: fimmu-09-01304.nxml--Gene
Caption: secukinumab (114). Ustekinumab, a human IgG1k monoclonal antibody, was approved by the FDA in **2**  Genes associated with T cell function and activation in patients with alopecia areata, psoriasis, diabetes mellitus type 2 or melanomaCTLA-4IL-21/IL-2STX17IL-2RAERBB3MICAHLA-DQA1Antigen presentationNOTCH2TNFRSF10ACTLA2AICOSLGIL-4R
Genes (8): ERBB3, STX17, CTLA4, NOTCH2, ICOSLG, HLA-DQA1, TNFRSF10A, MICA
